Paper: PMC9494812 (part 1 of 7)
Source: Rummagene, which extracts columns of genes from supplementary tables. Genes are given as human symbols even where the study used another organism, and not in the table's order.

Column: 40478_2022_1414_MOESM10_ESM.xlsx-MaxQuant_Filtered_Discovery-Unnamed_138
Caption: performed label free quantitative mass spectrometry with the discovery (Fig. 4 and Additional file **10**)  Additional file 10: Table S1. Proteomics original and processed data for both discovery and confirmatory experiments
Genes (81): AARSD1 ACTA1 ADGRB3 ADGRG1 ADGRL2 ADGRL3 AKR1C2 ARPC4-TTLL3 ARPIN ATAD3B ATP5MF-PTCD1 BAG6 BORCS7 CALM3 CDK11A CKMT1B CORO7 CSNK2A3 DDX19B DDX3Y DYNLRB2 EBF1 EIF1AY EIF2S3B EIF3CL EIF5AL1 FER GLUD2 GRK6 H2AC1 H2AC20 H2AC25 H2AZ1 H2BC12 H2BC14 H3-3B HNRNPA1L2 HPCA HSPA1A KIFBP MAP1LC3B2 MBNL3 MDP1 MEX3B MSANTD3-TMEFF1 MYL12B NLGN4Y NME2 NOMO1 NPTN PCDHB3 PDPK1 PEDS1-UBE2V1 PGAM4 POLDIP3 PPP1R2B PSME3IP1 RAB11A RAB8B RAC2 RAP1A RHOC RPEL1 RPL17-C18orf32 RPL26L1 RPL36AL RRAGB RRAS SELENOH SHPK SMAD2 SMN2 STK25 TMED7 TMSB15A TUBA3E TUBA4A TUBG2 UBC VAMP3 ZFP42

Column: 40478_2022_1414_MOESM10_ESM.xlsx-MaxQuant_Filtered_Discovery-Unnamed_139
Genes (9): AKR1C3 DNAJB6 H2AC14 H2AC21 MAPK8 PCDHGC4 RPL36A-HNRNPH2 SALL1 SUMO4

Column: 40478_2022_1414_MOESM10_ESM.xlsx-MaxQuant_Filtered_Discovery-AXON_CTRL_PROTEINS; 40478_2022_1414_MOESM10_ESM.xlsx-Axonal_Protein_List_Discovery-Axonal_Control
Genes (196): ACAT2 ACO2 ACOT7 ACTB ACTC1 ACTG1 ACTR3 AKAP12 ALDOA ARHGDIA ATP1A1 ATP1A2 ATP1A3 ATP5F1A ATP5F1B BASP1 CALM3 CALML5 CCT2 CCT3 CCT4 CCT5 CCT8 CDH2 CFL1 CFL2 CKB CLIP2 CLTC CNDP2 COPA CRABP1 CRMP1 CTNNA1 DBN1 DBNL DCX DDAH1 DPYSL2 DPYSL3 DPYSL4 DPYSL5 DYNC1H1 ECHS1 EEF1A1 EEF1A2 EEF2 EIF4A2 ENO1 ENO2 ERP29 FASN FLNA FSCN1 GANAB GAP43 GAPDH GARS1 GDI1 GDI2 GLOD4 GNAI2 GNB1 GNB2 GOT1 GSTP1 H1-2 H1-3 H1-4 H2BC11 H2BC12L H2BC15 H4C8 HNRNPA2B1 HNRNPM HNRNPR HSP90AA1 HSP90AB1 HSPA1B HSPA4 HSPA5 HSPA6 HSPA8 HSPD1 HSPE1 HYOU1 IDH1 IGF1 INA IPO5 IRGQ JPT1 KIF21A L1CAM LASP1 LDHA LDHB LMNB1 MAP1B MAP2 MAP4 MAPRE1 MAPT MDH1 MDH2 MSN MYH10 NARS1 NCAM1 NEFM NEO1 NES NME1 NME1-NME2 NPEPPS OTC PAFAH1B1 PAK2 PAK3 PARK7 PDIA3 PEBP1 PFN1 PGAM1 PGK1 PHGDH PHPT1 PKM PPIA PRDX1 PRDX4 PRKCSH PRPH PSMA7 PSMB5 PTMS RAB11B RAB7A RAN RDX RPS21 RPS8 RPSA RTN4 SCRN1 SEPTIN2 SEPTIN7 SF3A1 SFPQ SNAP25 SPTAN1 SPTBN1 STIP1 STMN1 STMN2 STX1B STXBP1 SYNCRIP TAGLN3 TBCA TBCB TCP1 TKT TMED10 TMSB10 TPM1 TPM2 TPM3 TPM4 TUBA1A TUBA1B TUBA4A TUBA8 TUBB TUBB2A TUBB2B TUBB3 TUBB4A TUBB4B TUBB6 TUBB8 UBA1 UBE2M UCHL1 USP5 VAPB VCP VDAC1 VDAC2 VIM YWHAB YWHAE YWHAG YWHAH YWHAQ YWHAZ

Column: 40478_2022_1414_MOESM10_ESM.xlsx-MaxQuant_Filtered_Discovery-AXON_INJ_PROTEINS; 40478_2022_1414_MOESM10_ESM.xlsx-Axonal_Protein_List_Discovery-Axonal_Injury
Genes (116): AARS1 ACTB ACTC1 ACTG1 ALDOA ANK2 APLP2 ATP1A1 ATP1A3 ATP5F1A ATP5F1B ATP6V1B2 ATP6V1G1 BASP1 CALM3 CCT2 CCT8 CDH2 CFL1 CKB CLTC CRABP1 CRIP2 CRMP1 DDAH1 DPYSL2 DPYSL3 DPYSL4 DPYSL5 DYNC1H1 ECHS1 EEF1A1 EIF4A1 ENO1 ENO2 FASN FLNA FSCN1 GAP43 GAPDH GDI1 GLOD4 GNB1 GNB2 HSP90AB1 HSPA5 HSPA8 HSPA9 HSPD1 HSPE1 INA IPO5 IPO9 KIF5B L1CAM LDHB LMNB1 LTF MAP1B MAP2 MAPRE1 MAPT MYH10 MYH9 NME1-NME2 NPEPPS PAFAH1B1 PALM PARK7 PDIA3 PEBP1 PGK1 PHPT1 PKM PPIA PRPH PSMA7 PTMS RAB11B SEPTIN3 SEPTIN7 SF3A1 SPTAN1 SPTBN1 SRC STIP1 STMN1 STMN2 STXBP1 TAGLN3 TBCB TMSB10 TPM1 TPM3 TPM4 TUBA1A TUBA1B TUBA4A TUBA8 TUBB TUBB2A TUBB2B TUBB3 TUBB4A TUBB4B TUBB6 TUBB8 UCHL1 USP5 VIM YWHAB YWHAE YWHAG YWHAH YWHAQ YWHAZ

Column: 40478_2022_1414_MOESM10_ESM.xlsx-MaxQuant_Filtered_Discovery-SOMA_CTRL_PROTEINS; 40478_2022_1414_MOESM10_ESM.xlsx-Neuronal_Protein_List_Discovery-Neuronal_Control
Genes (2321): AAK1 AAMP AARS1 AARS2 ABAT ABCE1 ABCF1 ABHD16A ABI1 ABI2 ABLIM1 ACAA1 ACAA2 ACACA ACAD8 ACAD9 ACADM ACADSB ACAT1 ACAT2 ACBD3 ACBD5 ACBD7 ACIN1 ACLY ACO2 ACOT7 ACOT9 ACOX1 ACP1 ACSL3 ACSL4 ACSS2 ACTB ACTBL2 ACTC1 ACTG1 ACTL6A ACTN1 ACTN4 ACTR10 ACTR1A ACTR1B ACTR2 ACTR3 ADAM10 ADAM9 ADAR ADD1 ADD2 ADD3 ADGRB3 ADGRG1 ADGRL1 ADGRL2 ADGRL3 ADH5 ADISSP ADK ADNP ADO ADPRS ADRM1 ADSL ADSS2 AFAP1 AFDN AGAP1 AGAP3 AGFG1 AGK AGL AGO2 AGO3 AGPS AGRN AHCY AHCYL1 AHCYL2 AHNAK AHNAK2 AIFM1 AIMP1 AIP AK1 AK2 AKAP1 AKAP12 AKAP9 AKR1A1 AKR1B1 AKR1C1 AKR7A2 AKT1 ALCAM ALDH18A1 ALDH1B1 ALDH1L2 ALDH2 ALDH4A1 ALDH5A1 ALDH6A1 ALDH7A1 ALDH9A1 ALDOA ALDOC ALYREF AMPD2 ANK2 ANK3 ANKFY1 ANKHD1 ANKRD17 ANKRD50 ANP32A ANTXR1 ANXA1 ANXA2 ANXA5 ANXA6 ANXA7 AP1B1 AP1M1 AP1S2 AP2A1 AP2A2 AP2B1 AP2M1 AP3B1 AP3B2 AP3D1 AP3M2 APBA1 APBB1 APC APEH APEX1 API5 APLP1 APLP2 APMAP APOOL APP APPL1 APPL2 APRT ARCN1 ARFGAP2 ARFGAP3 ARFGEF1 ARHGAP1 ARHGAP12 ARHGAP21 ARHGAP23 ARHGAP33 ARHGAP35 ARHGDIA ARHGEF11 ARHGEF12 ARHGEF2 ARHGEF6 ARHGEF7 ARID1A ARID1B ARL3 ARL6IP5 ARL8A ARL8B ARMC1 ARNT2 ARPC1A ARPC2 ARPC3 ARPC4 ARPIN-AP3S2 ARPP19 ARRB1 ARSA ARVCF ASAH1 ASAP1 ASMTL ASRGL1 ATAD1 ATAD3A ATAT1 ATG3 ATG4B ATIC ATL1 ATOX1 ATP13A1 ATP1A1 ATP1A2 ATP1A3 ATP1B1 ATP1B2 ATP2A2 ATP2B1 ATP2B4 ATP2C1 ATP5F1A ATP5F1B ATP5F1C ATP5F1D ATP5ME ATP5PB ATP5PD ATP5PO ATP6V0A1 ATP6V0D1 ATP6V1A ATP6V1B2 ATP6V1C1 ATP6V1D ATP6V1E1 ATP6V1G1 ATP6V1G2 ATP6V1H ATP9A ATRN ATRX ATXN10 ATXN2 ATXN2L BABAM1 BAG3 BAG6 BAIAP2 BASP1 BAX BCAP31 BCAS2 BCAT1 BCKDHA BCLAF1 BCR BDH2 BICD2 BIN1 BLOC1S2 BLVRA BOLA2 BORCS6 BRCC3 BSG BUB3 C11orf68 C1QBP C1orf198 C2CD5 CA14 CACNA2D1 CACYBP CAD CADM1 CADM2 CADM4 CALD1 CALM3 CALR CALU CAMK2B CAMK2D CAMK2G CAMLG CAMSAP1 CAMSAP2 CAMSAP3 CAND1 CANX CAP1 CAP2 CAPN1 CAPN2 CAPN5 CAPZA1 CAPZA2 CAPZB CARHSP1 CARM1 CARS1 CASK CASP3 CASP6 CAST CBARP CBL CBX1 CBX3 CBX5 CBX8 CC2D1A CCAR1 CCAR2 CCDC124 CCDC22 CCDC47 CCDC50 CCDC6 CCDC88A CCDC92 CCS CCT2 CCT3 CCT4 CCT5 CCT6A CCT7 CCT8 CD2BP2 CD320 CD47 CD59 CDC37 CDC42 CDC42BPB CDC42EP4 CDC42SE2 CDC5L CDH10 CDH2 CDH4 CDH8 CDK11B CDK5 CDK6 CDV3 CELF1 CELF2 CELF3 CELSR2 CELSR3 CENPE CEP170 CEP170B CEP41 CFAP20 CFAP36 CFDP1 CFL1 CFL2 CHAMP1 CHCHD3 CHCHD6 CHD4 CHL1 CHMP2A CHMP4B CHMP5 CHMP6 CHMP7 CHORDC1 CIAO1 CIAO2B CIAPIN1 CIRBP CISD1 CKAP4 CKAP5 CKB CKMT1A CLASP1 CLASP2 CLCC1 CLCN6 CLIC1 CLINT1 CLIP1 CLIP2 CLN5 CLNS1A CLPB CLPTM1L CLTA CLTB CLTC CLU CLUH CMAS CMBL CMIP CMPK1 CNBP CNDP2 CNN2 CNN3 CNOT1 CNOT12 CNP CNPY2 CNPY3 CNPY4 CNRIP1 CNTN1 CNTNAP1 COA3 COL6A1 COLGALT1 COPA COPB1 COPB2 COPE COPG1 COPG2 COPS2 COPS3 COPS4 COPS5 COPS8 COPZ1 CORO1A CORO1B CORO1C CORO7-PAM16 COTL1 COX4I1 COX5B COX6A1 COX6B1 COX6C CPNE1 CPNE3 CPOX CPSF2 CPSF6 CPSF7 CPT1A CRABP1 CRABP2 CRACD CRAT CRB2 CRELD2 CRIP2 CRK CRKL CRMP1 CROCC CRTC1 CRYZ CS CSDE1 CSE1L CSK CSNK1A1 CSNK1E CSNK2A1 CSNK2A2 CSRP1 CSRP2 CSTB CSTF2 CSTF2T CTBP1 CTBP2 CTCF CTH CTNNA1 CTNNA2 CTNNB1 CTNNBL1 CTNND1 CTNND2 CTPS1 CTPS2 CTSB CTSC CTSD CTTN CTTNBP2NL CUL1 CWC15 CXADR CYB5R3 CYFIP1 CYFIP2 CYP51A1 CYRIB CYTH2 DAAM1 DARS1 DAZAP1 DBI DBN1 DBNL DCAF7 DCAKD DCC DCHS1 DCLK1 DCLK2 DCPS DCTN1 DCTN2 DCTN3 DCTN4 DCTN5 DCX DDAH1 DDAH2 DDB1 DDI2 DDOST DDR1 DDX1 DDX17 DDX19A DDX39A DDX39B DDX3X DDX42 DDX5 DDX6 DECR1 DENR DFFA DGKQ DGKZ DHCR7 DHRS1 DHRS7 DHX15 DHX29 DHX30 DHX9 DIABLO DIAPH1 DICER1 DIP2B DIP2C DIS3 DIS3L2 DLAT DLD DLG3 DLG5 DLST DMAP1 DMXL1 DMXL2 DNAJA1 DNAJA2 DNAJB1 DNAJB11 DNAJB4 DNAJC10 DNAJC13 DNAJC3 DNAJC7 DNASE2 DNER DNM1 DNM1L DNM2 DNPH1 DOCK4 DOCK7 DOHH DPF2 DPP3 DPYS DPYSL2 DPYSL3 DPYSL4 DPYSL5 DR1 DRG2 DST DSTN DUT DYNC1H1 DYNC1I2 DYNC1LI1 DYNC1LI2 DYNLRB1 EBF3 ECH1 ECHS1 ECI2 EDC3 EDC4 EDF1 EDIL3 EEA1 EEF1A1 EEF1A2 EEF1B2 EEF1D EEF1G EEF2 EEFSEC EFHD2 EFNB1 EFNB2 EFNB3 EFTUD2 EHD1 EHD3 EIF1AX EIF2A EIF2B3 EIF2B4 EIF2S1 EIF2S2 EIF2S3 EIF3A EIF3B EIF3C EIF3D EIF3G EIF3I EIF3J EIF4A1 EIF4A2 EIF4A3 EIF4B EIF4ENIF1 EIF4G1 EIF4G2 EIF4G3 EIF4H EIF5 EIF5A EIF6 EIPR1 ELAVL1 ELAVL2 ELAVL3 ELAVL4 ELFN1 ELMO1 ELMO2 ELOC ELP2 EMC4 EMC7 EMC8 EMD EML1 EML4 ENAH ENDOD1 ENO1 ENO2 ENOPH1 ENSA EPB41 EPB41L1 EPB41L2 EPB41L3 EPB41L5 EPHA3 EPHA4 EPHA5 EPHB1 EPHB2 EPHB3 EPHX1 EPM2AIP1 EPN1 EPN2 EPRS1 EPS15 EPS15L1 EPS8 ERAP1 ERBIN ERC1 ERCC1 ERGIC1 ERH ERLIN2 ERO1A ERP29 ERP44 ESD ESYT1 ETFA ETFB EVI5L EVL EWSR1 EXOC4 EXOC5 EXOC6B EXOSC3 EXOSC4 EZR FABP3 FABP5 FABP7 FAF1 FAF2 FAHD1 FAM107B FAM117B FAM120A FAM120B FAM171A2 FAM8A1 FARP1 FARSA FARSB FASN FAT3 FAU FBL FBXO30 FDFT1 FDPS FDXR FERMT2 FGD4 FGFBP3 FH FHL1 FIS1 FKBP10 FKBP15 FKBP1A FKBP2 FKBP3 FKBP4 FKBP5 FKBP9 FLII FLNA FLNB FLNC FLOT1 FLOT2 FMN2 FN3KRP FNBP1L FNDC3A FOXK1 FRMD4A FRRS1L FSCN1 FSD1 FSD1L FTH1 FTL FUBP1 FUBP3 FUS FXR1 FXR2 FYN G3BP1 G3BP2 G6PD GAA GAB1 GABARAPL2 GADD45GIP1 GAK GALE GALK1 GALM GALNT2 GAMT GANAB GAP43 GAPDH GAPVD1 GARS1 GART GATAD2B GATD3 GATM GBF1 GCLM GCSH GDAP1 GDE1 GDI1 GDI2 GDPD1 GEMIN5 GET3 GFM1 GFPT1 GFUS GGACT GGCT GIGYF2 GIT1 GJA1 GLDC GLG1 GLIPR2 GLO1 GLOD4 GLRX GLRX3 GLUD1 GLUL GMDS GMFB GMPPB GMPS GNA11 GNA13 GNAI1 GNAI2 GNAI3 GNAO1 GNAQ GNAS GNB1 GNB2 GNB4 GNB5 GNL1 GNS GOLGA2 GOLGA3 GOLGA5 GOLGB1 GOLIM4 GON7 GOT1 GOT2 GPAA1 GPC2 GPC4 GPC6 GPHN GPI GPM6A GPM6B GPN1 GPRC5B GPRIN1 GPS1 GPSM1 GPX1 GPX4 GRB2 GRHPR GRIA1 GRIPAP1 GRK2 GRN GRSF1 GSK3A GSK3B GSN GSPT1 GSPT2 GSR GSS GSTO1 GSTP1 GTF2F1 GTF2I GTF3C1 GTF3C5 GTPBP1 GYG1 H1-10 H1-2 H1-3 H1-4 H1-5 H2AC18 H2AC6 H2AX H2AZ2 H2BC11 H2BC12L H2BC15 H3C12 H4C8 HACD3 HACL2 HADHA HADHB HAGH HARS1 HCFC1 HDAC2 HDAC6 HDGF HDGFL3 HDLBP HEBP2 HECTD1 HECTD3 HECTD4 HEXB HGS HINT1 HINT2 HINT3 HIP1 HIP1R HK1 HMGA1 HMGB1 HMGB2 HMGCS1 HMOX2 HNRNPA0 HNRNPA1 HNRNPA2B1 HNRNPA3 HNRNPAB HNRNPC HNRNPD HNRNPDL HNRNPF HNRNPH1 HNRNPH2 HNRNPH3 HNRNPK HNRNPL HNRNPLL HNRNPM HNRNPR HNRNPU HNRNPUL1 HNRNPUL2 HOOK3 HP1BP3 HPCAL1 HRAS HS1BP3 HSD17B10 HSD17B4 HSDL1 HSDL2 HSP90AA1 HSP90AB1 HSP90B1 HSPA1B HSPA4 HSPA4L HSPA5 HSPA6 HSPA8 HSPA9 HSPB1 HSPD1 HSPE1 HSPE1-MOB4 HSPH1 HTATSF1 HTRA1 HTRA2 HUWE1 HYOU1 IARS1 IARS2 ICAM1 IDH1 IDH2 IDH3A IDI1 IFT140 IGBP1 IGF1R IGF2BP1 IGF2BP2 IGF2BP3 IGF2R IGFBP2 IGSF3 ILF2 ILF3 IMMT IMPA1 IMPDH2 INA INPP4A INPP5F INPPL1 IP6K1 IPO5 IPO7 IPO9 IQGAP1 IQGAP2 IQSEC1 IRF2BP1 IRF2BP2 IRF2BPL IRGQ ISYNA1 ITCH ITGA6 ITGAV ITGB1 ITGB4 ITGB5 ITGB8 ITSN1 IVD IWS1 JPT1 JPT2 KALRN KARS1 KAZN KBTBD11 KBTBD6 KCTD12 KDM3B KHDRBS1 KHSRP KIAA0513 KIDINS220 KIF1A KIF1B KIF21A KIF21B KIF2A KIF3A KIF3B KIF5A KIF5B KIF5C KIFBP KLC1 KLC2 KLC4 KPNA2 KPNA6 KPNB1 KRAS KSR1 KTN1 KYAT3 L1CAM L3HYPDH LAMB2 LAMP1 LAMTOR1 LAMTOR5 LAP3 LARP1 LARS1 LARS2 LASP1 LDHA LDHB LDLR LEMD2 LETM1 LGALS1 LGALS3BP LHPP LIG3 LIMA1 LIMCH1 LIMD2 LIN7A LIN7C LLGL1 LMAN1 LMNA LMNB1 LMNB2 LMTK3 LNPK LOC102724594 LOC400499 LONP1 LPP LRIG1 LRP1 LRP2 LRP8 LRPPRC LRRC40 LRRC47 LRSAM1 LSAMP LSM14B LSM2 LSM3 LSM5 LSS LTA4H LUC7L LUC7L2 LUC7L3 LZTFL1 MACF1 MACROD2 MAGED2 MAGED4 MAGI1 MAGOH MAGOHB MAN2B1 MANBA MANF MAP1A MAP1B MAP1LC3B MAP2 MAP2K1 MAP2K2 MAP4 MAP4K3 MAP4K4 MAP4K5 MAP6 MAP7D1 MAPK1 MAPK3 MAPK8IP3 MAPRE1 MAPRE2 MAPRE3 MAPT MARCKSL1 MARK3 MARS1 MAT2A MAT2B MATR3 MAZ MBOAT7 MCAM MCCC1 MCCC2 MCM2 MCM4 MCM6 MCMBP MCRIP1 MCTS2 MDH1 MDH2 MDK ME2 MEA1 MECP2 MED17 MEMO1 MEST METAP1 METAP2 METTL13 MEX3A MEX3D MGST3 MIA3 MICAL3 MID1 MIF MINK1 MLEC MLLT11 MMS19 MMUT MOB1A MOCS3 MOGS MPDZ MPI MPRIP MPST MRC2 MRPL13 MRPL14 MRPL15 MRPL19 MRPL21 MRPL24 MRPL4 MRPL45 MRPL55 MRPS11 MRPS22 MRPS35 MRTFB MSH6 MSI1 MSI2 MSN MSRA MTA2 MTAP MTCH2 MTCL1 MTCL2 MTCL3 MTDH MTFR1L MTHFD1 MTMR1 MTMR2 MTOR MTR MTREX MTTP MVB12B MVD MYDGF MYEF2 MYG1 MYH10 MYH11 MYH9 MYL12A MYL6 MYO18A MYO5A MYO6 MYOF MYT1 NAA10 NAA15 NAA50 NACA NACAD NADK2 NAGA NANS NAP1L1 NAP1L4 NAPA NAPB NAPG NARS1 NASP NAV1 NAXD NAXE NBEA NCALD NCAM1 NCAM2 NCAN NCBP1 NCBP3 NCDN NCK2 NCKAP1 NCLN NCOA5 NCOR1 NDRG3 NDUFA13 NDUFA2 NDUFA7 NDUFA8 NDUFAF2 NDUFB10 NDUFB4 NDUFB8 NDUFS1 NDUFS3 NDUFS8 NDUFV1 NEBL NECAP1 NECAP2 NECTIN2 NEDD1 NEDD4L NEDD8 NEDD8-MDP1 NEFL NEFM NEGR1 NEK9 NELFE NENF NEO1 NES NF1 NFASC NFS1 NFXL1 NHERF1 NHLRC2 NIBAN2 NIPSNAP1 NIPSNAP2 NIT1 NLGN2 NLGN3 NLGN4X NLN NME1 NME1-NME2 NME4 NNT NOAZFP NOL3 NOMO1 NONO NOP56 NOP58 NOTCH1 NOTCH3 NOVA1 NOVA2 NPC1 NPC2 NPEPPS NPLOC4 NPM1 NPTN NR2F1 NRAS NRBP2 NRCAM NRP1 NRP2 NSD2 NSDHL NSF NSFL1C NSUN2 NTN1 NTRK2 NUCB1 NUCB2 NUCLEOLIN NUDC NUDCD1 NUDCD2 NUDT3 NUDT5 NUDT9 NUFIP2 NUMA1 NUP107 NUP153 NUP155 NUP210 NUP214 NUP35 NUP93 OAT OGA OGDH OGFR OLA1 OPA1 OPTN OSBP OSBPL11 OSBPL1A OSBPL6 OSBPL8 OSBPL9 OTP OTUB1 OXCT1 P4HA1 P4HB PA2G4 PABPC1 PABPC3 PABPC4 PABPN1 PACS1 PACS2 PAF1 PAFAH1B1 PAFAH1B2 PAFAH1B3 PAICS PAK1 PAK2 PAK3 PAK5 PALLD PALM PAPSS1 PARK7 PARP1 PAWR PAXX PBLD PBXIP1 PC PCBP1 PCBP2 PCCA PCDH17 PCDH7 PCDH9 PCDHB2 PCDHGB7 PCID2 PCIF1 PCK2 PCMT1 PCNA PCNP PCSK1N PCYOX1 PCYT1A PCYT1B PCYT2 PDAP1 PDCD6IP PDE10A PDE12 PDE6D PDHA1 PDHB PDIA3 PDIA4 PDIA6 PDLIM1 PDLIM2 PDLIM3 PDLIM5 PDPK1 PDS5A PDXDC1 PDXK PDZD11 PEA15 PEBP1 PEG10 PELO PEPD PEX5 PFAS PFDN1 PFDN2 PFDN4 PFDN6 PFKL PFKM PFKP PFN1 PFN2 PGAM1 PGD PGK1 PGK2 PGLS PGM3 PGRMC1 PGRMC2 PHACTR4 PHB1 PHB2 PHF10 PHF5A PHF6 PHGDH PHLDB1 PHPT1 PHYHIPL PI15 PICALM PIN1 PIN4 PIP4K2A PIP4K2B PIP4P1 PIP4P2 PIP5K1C PIPOX PIR PITHD1 PITPNB PITPNC1 PITRM1 PJA2 PKM PKN1 PLAA PLCB1 PLCD1 PLCG1 PLD3 PLEC PLEKHA5 PLGRKT PLIN3 PLOD3 PLPPR3 PLRG1 PLS3 PLXNA1 PLXNA2 PLXNA3 PLXNA4 PLXNB1 PLXNB2 PLXNC1 PMM2 PMPCA PNP PNPO POFUT1 POFUT2 POGZ POLDIP3 POLR1C POLR2A POLR2B POLR2I POLR2M PON2 POR PPA1 PPFIA1 PPFIA2 PPFIA3 PPIA PPIB PPIF PPM1A PPM1B PPM1F PPM1G PPME1 PPP1CA PPP1CB PPP1CC PPP1R11 PPP1R12A PPP1R12C PPP1R14B PPP1R14C PPP1R18 PPP1R2 PPP1R21 PPP1R7 PPP1R8 PPP2CA PPP2CB PPP2R1A PPP2R2A PPP2R5D PPP2R5E PPP3CA PPP3CB PPP4C PPP5C PPP6C PPP6R2 PPT1 PRAF2 PRCC PRCP PRDX1 PRDX2 PRDX4 PRDX5 PRDX6 PREB PREP PREX1 PRKAA1 PRKACA PRKACG PRKAR1A PRKAR2A PRKAR2B PRKCA PRKCSH PRKDC PRKRA PRMT1 PRMT5 PRP4K PRPF19 PRPF6 PRPF8 PRPH PRPSAP2 PRR36 PRRC2A PRRC2C PRRT2 PRUNE1 PRXL2A PSAP PSAT1 PSIP1 PSMA1 PSMA2 PSMA3 PSMA4 PSMA5 PSMA6 PSMA7 PSMB1 PSMB4 PSMB5 PSMB6 PSMC1 PSMC2 PSMC3 PSMC4 PSMC5 PSMC6 PSMD1 PSMD11 PSMD12 PSMD13 PSMD14 PSMD2 PSMD3 PSMD4 PSMD6 PSMD7 PSMD9 PSME3IP1 PSMF1 PSMG1 PSPC1 PSPH PSRC1 PTBP1 PTBP2 PTGES3 PTGES3L-AARSD1 PTGFRN PTK2 PTK7 PTMA PTMS PTN PTPN11 PTPN23 PTPRA PTPRD PTPRF PTPRS PTPRZ1 PTTG1IP PTX3 PUF60 PUM1 PURB PXN PYCR1 PYGB PYGL PYM1 QARS1 QDPR QKI QPRT QTRT1 RAB10 RAB11B RAB12 RAB13 RAB14 RAB18 RAB1A RAB1B RAB21 RAB22A RAB2A RAB2B RAB31 RAB34 RAB35 RAB39A RAB3A RAB3C RAB3D RAB3GAP1 RAB4B RAB5A RAB5B RAB5C RAB6B RAB7A RAB8A RAB9A RABEP1 RABGAP1 RABGAP1L RABGGTA RABGGTB RABIF RABL6 RAC1 RAC3 RACK1 RAD23B RAD50 RAE1 RALA RALB RALGAPB RALY RAN RANBP1 RANBP2 RANBP3 RANBP9 RANGAP1 RAP1A RAP1B RAP1GDS1 RAPGEF2 RAPH1 RARS1 RBBP4 RBBP7 RBFOX2 RBM10 RBM12 RBM14 RBM25 RBM26 RBM3 RBM39 RBM4 RBM4B RBM8A RBMX RBMXL1 RBX1 RCC1 RCC2 RCN2 RDH11 RDX RECQL RELA REM2 REPS1 RFTN1 RHOA RHOB RHOC RIC8A RICTOR RING1 RNF126 RNF181 RNF2 RNF40 RNF7 RNH1 RNMT RNPEP RO60 ROBO1 ROCK1 ROCK2 RPA1 RPAP1 RPAP3 RPE RPL10 RPL10A RPL11 RPL12 RPL13 RPL13A RPL14 RPL15 RPL17 RPL18 RPL18A RPL22 RPL23 RPL23A RPL24 RPL26 RPL27 RPL28 RPL29 RPL3 RPL31 RPL36A RPL37A RPL4 RPL5 RPL6 RPL7 RPL7A RPL8 RPL9 RPLP0 RPN1 RPN2 RPRD1B RPRD2 RPS10 RPS10-NUDT3 RPS11 RPS12 RPS13 RPS14 RPS15A RPS16 RPS17 RPS19 RPS20 RPS21 RPS27A RPS28 RPS3 RPS3A RPS5 RPS6 RPS7 RPS8 RPS9 RPSA RPTOR RRAS2 RRBP1 RSRC2 RTCB RTF1 RTN1 RTN3 RTN4 RUFY1 RUFY3 RUVBL1 RUVBL2 SACM1L SAE1 SAFB SAFB2 SAMD1 SAMHD1 SAP18 SARM1 SARNP SARS1 SART1 SART3 SBDS SBF1 SBF2 SCAF8 SCAMP1 SCAMP3 SCARB2 SCARF2 SCCPDH SCFD1 SCP2 SCRIB SCRN1 SCYL2 SDCBP SDF2 SDHA SDK2 SDR39U1 SDSL SEC13 SEC16A SEC22B SEC23A SEC23B SEC23IP SEC24A SEC24C SEC31A SEL1L SELENBP1 SELENOH SEMA6A SEPHS1 SEPTIN10 SEPTIN11 SEPTIN2 SEPTIN3 SEPTIN5 SEPTIN6 SEPTIN7 SEPTIN8 SEPTIN9 SERBP1 SERPINB6 SERPINH1 SET SEZ6L2 SF1 SF3A1 SF3A3 SF3B1 SF3B2 SF3B3 SFPQ SFXN1 SFXN3 SGPL1 SGTA SH3BGRL SH3BGRL3 SH3GL1 SH3GLB1 SH3GLB2 SH3PXD2B SHANK2 SHMT2 SHROOM2 SHTN1 SIAE SIRT2 SKP1 SLAIN2 SLC12A2 SLC12A9 SLC16A1 SLC1A5 SLC25A13 SLC25A3 SLC25A4 SLC25A5 SLC25A6 SLC30A9 SLC38A10 SLC3A2 SLC4A1AP SLC4A8 SLIT1 SLK SLTM SMAD1 SMAD3 SMAD5 SMARCA4 SMARCB1 SMARCC2 SMARCE1 SMC1A SMC3 SMCHD1 SMG9 SMN2 SMOC1 SMPD3 SMU1 SMYD5 SNAP25 SNAP29 SNAP91 SNCG SND1 SNRNP200 SNRNP40 SNRNP70 SNRPD1 SNRPD3 SNRPF SNTB1 SNW1 SNX12 SNX18 SNX2 SNX27 SNX3 SNX4 SNX5 SNX6 SOD1 SON SORBS1 SORBS2 SORD SPAG9 SPARC SPATS2L SPCS3 SPECC1 SPECC1L SPG21 SPIN1 SPTAN1 SPTBN1 SPTBN2 SPTLC1 SQSTM1 SRC SRCIN1 SRGAP1 SRGAP2 SRGAP3 SRM SRP14 SRP19 SRP54 SRP68 SRP9 SRPK2 SRPRB SRR SRRM2 SRRT SRSF1 SRSF10 SRSF12 SRSF2 SRSF3 SRSF7 SRSF9 SSB SSBP1 SSH2 SSR4 ST13 STAMBP STAT3 STAU1 STAU2 STIM1 STIP1 STK24 STMN1 STMN2 STMN3 STOML2 STRAP STRBP STRN STRN4 STUB1 STX12 STX1B STX7 STX8 STXBP1 SUCLA2 SUCLG1 SUGP2 SUGT1 SUMF2 SUN2 SUPT5H SURF1 SVIP SYMPK SYN1 SYNCRIP SYNGR3 SYNJ1 SYNM SYNRG SYP SYT1 SZRD1 TAB1 TAB2 TACC2 TAGLN2 TAGLN3 TALDO1 TANC2 TAOK1 TAPBP TARDBP TARS1 TARS3 TBC1D10B TBC1D15 TBC1D7 TBC1D9B TBCA TBCB TBCC TBCE TCEA1 TCERG1 TCOF1 TCP1 TECPR1 TECR TENM2 TENM4 TERF2IP TES TFAM TFRC THOP1 THRAP3 THSD7A THYN1 TIA1 TIAL1 TIMM10 TIMM8A TIPRL TJP1 TKT TLE3 TLN1 TLN2 TM9SF2 TM9SF3 TMED10 TMED4 TMED7-TICAM2 TMED8 TMED9 TMEFF1 TMEM106B TMEM11 TMEM132A TMEM205 TMEM43 TMOD2 TMOD3 TMPO TMSB10 TMSB15B TMSB4X TMX1 TNIK TOLLIP TOM1 TOM1L2 TOMM22 TOMM34 TOMM40 TOR1AIP1 TP53BP1 TP53I11 TP53I3 TPD52L2 TPI1 TPM1 TPM2 TPM3 TPM4 TPP2 TPPP TPR TPT1 TRA2B TRAF2 TRAFD1 TRAP1 TRAPPC9 TRIM2 TRIM25 TRIM28 TRIM3 TRIM33 TRIM36 TRIM46 TRIM5 TRIM67 TRIM9 TRIO TRIP6 TRPV1 TRRAP TSC2 TSLIG3B TTLL12 TTYH1 TTYH3 TUBA1A TUBA1B TUBA4A TUBA8 TUBAL3 TUBB TUBB2A TUBB2B TUBB3 TUBB4A TUBB4B TUBB6 TUBB8 TUBG1 TUBGCP6 TUFM TWF1 TWF2 TXLNA TXN TXNDC17 TXNDC5 TXNL1 TXNRD1 U2AF2 UBA1 UBA2 UBA3 UBA5 UBA52 UBA6 UBAP2L UBE2M UBE2N UBE2O UBE2R2 UBE2V1 UBE2V2 UBE3A UBE4A UBFD1 UBQLN1 UBQLN4 UBR4 UBXN1 UBXN4 UCHL1 UCHL3 UFD1 UGDH UGGT1 UGP2 UNC119 UNC119B UPF1 UQCRC1 UQCRC2 UQCRH UROD USO1 USP10 USP14 USP15 USP47 USP5 USP7 USP9X UTRN VAC14 VAMP2 VAMP3 VANGL2 VAPA VAPB VARS1 VASP VAT1 VAT1L VBP1 VCL VCP VCPIP1 VDAC1 VDAC2 VDAC3 VGF VIM VLDLR VPS18 VPS26A VPS28 VPS35 VPS35L VPS45 VPS4A VPS4B VPS52 VTA1 VTI1B WARS1 WASF1 WASHC2A WASHC2C WDFY1 WDR1 WDR13 WDR37 WDR44 WDR47 WDR5 WDR70 WDR77 WFS1 WIPF2 WIZ WNK1 WNK2 WNK3 WWC1 XIAP XPNPEP1 XPO1 XPO7 XPR1 XRCC1 XRCC5 XRCC6 XRN2 YAP1 YARS1 YBX1 YES1 YLPM1 YTHDF2 YWHAB YWHAE YWHAG YWHAH YWHAQ YWHAZ YY1 ZC2HC1A ZC3H11A ZC3H18 ZC3H4 ZC3H7B ZC3HAV1 ZFYVE19 ZMYM3 ZNF207 ZNF428 ZNF512 ZNF638 ZNF768 ZPR1 ZRANB2 ZYX ZZEF1
